Paper: PMC11531526
Gene lists read by software from the paper's tables and supplementary files (Rummagene). Names were converted to human gene symbols, whatever the organism studied; row order is not kept.

Column: 41598_2024_74802_MOESM1_ESM.docx-0-Genes
Genes (7): RPL27, DEFB1, LYZ, CCL20, CXCL8, CCL2, IL6

Column: 41598_2024_74802_MOESM2_ESM.xlsx-IEC-Gene
Genes (84): LTA, CCL3, SRGN, MLKL, FOS, TNF, CCL20, DHX58, CSF2, IRF1, CASP1, CCL3L1, MAPK11, TLR2, CGAS, STAT5A, CXCL2, CXCL8, HLA-DQB2, STAT1, HLA-DRB1, FGA, FGB, CRP, COL2A1, CCL22, STX11, NOS2, CXCL9, SLC2A5, IL1B, IL1A, COL9A1, CXCL3, COL26A1, NFKB1, HLA-DQB1, ZBP1, CCL7, IL6, IFIH1, PPBP, CCL2, CCL28, VEGFC, TNFRSF1B, CCL5, SLC2A4, TNFSF14, C3, COL5A3, CXCL6, NFKB2, IL17B, NLRC5, IFNGR1, AIM2, HLA-DOB, LTB, IL36G, CCL25, CXCL11, CCL4, CSF2RB, CXCL10, LIF, CXCL5, TLR5, NLRC4, NOD2, IL23A, COL6A6, GPR15LG, CIITA, FGG, CX3CL1, TLR3, CXCL1, PRF1, IL12RB1, SLC2A2, IL17C, RYR3, P2RX7

Column: 41598_2024_74802_MOESM2_ESM.xlsx-Caco-2-Gene
Genes (72): FGA, NFKB2, STAT4, IL1B, STAT1, TLR3, CXCL9, IRF7, MAPK11, TLR1, IFIH1, FGG, COL11A2, SLC2A1, MYC, IL12A, IRF9, CGAS, COL17A1, TNFRSF1B, NOD2, HLA-DRA, MAPK12, IL18R1, CXCL11, IRF1, IFNGR1, CXCL2, DHX58, COL16A1, PRF1, TLR7, COL9A2, CX3CL1, CCL5, CASP1, C5, CXCL5, IFNGR2, LTB, COL15A1, CCL22, GPR15LG, IL23A, CCL2, C3, TNF, STAT5A, NLRC5, COL22A1, TLR2, IL15, CXCL3, IFNAR2, CIITA, CCL20, TICAM1, CKLF, SLC2A2, PRDM1, TNFSF13, TNFSF4, CXCL1, FGB, CCR3, CCL25, STX11, NOS2, CXCL10, CXCL8, IL17D, BHLHE40

Column: 41598_2024_74802_MOESM3_ESM.xlsx-Pathogen-induced_cytokine_storm-Gene
Genes (32): IRF1, HLA-DRA, TICAM1, SLC2A3, IL1R1, JUN, IL11, CNTF, CCL20, NLRP10, FOS, RIPK1, IL36G, CXCL9, TNFRSF11B, HMGCR, IL12RB2, MAPK6, TLR7, BHLHE40, SYK, IL15, MYC, SLC2A14, STX11, CCL22, TNFSF9, LTB, TNF, IL23A, NLRP6, CXCR4

Column: 41598_2024_74802_MOESM3_ESM.xlsx-Leukocyte_migration-Gene
Genes (117): CEACAM1, PLAUR, P2RY6, BCL6, CXCL1, NFIL3, PLAU, PDK4, FOXP3, CCR1, F2RL1, SERPINE1, C5AR1, HOXA7, IL32, MRGPRX1, FYB1, CFTR, SLC35C1, LDLR, TNFRSF18, KLF6, NFKB2, CXCR4, CXCL16, NR4A1, IFIT2, ALOX5, GATA2, BCL11B, CCN1, TNFAIP3, PLCB2, CXADR, ARAP3, PER1, RPTOR, SLPI, FUT7, CXCL3, RELB, LGALS9B, LBP, CRYAB, SNAI1, NFKBIA, PRDM1, MST1R, IL12A, IL10RA, GDF15, DPP3, ISG15, IL23A, CCL20, EGR1, SELENOK, MYC, BCL3, IL36G, FHL2, RIPK1, GPRC5A, NPC1, AREG, LTB, RIGI, SYK, PRKCQ, BHLHE40, SPDEF, VCAN, TRAF3IP3, HBEGF, CYP7A1, TICAM1, FERMT3, TNFRSF9, POU2AF1, CD55, HSPB1, ADORA1, KL, ETV5, DUSP1, NOS3, BMP2, C6, ZC3H12A, DGCR8, LEPR, SH2D3C, EPHA2, TPH1, CCRL2, CXCL2, LGALS1, TSPAN10, GLRX, MAP3K8, ARHGAP25, MYADM, FYN, FOXJ1, GNRH1, MYO1G, TNFRSF21, PPP1R15A, ADM, NPPB, JUN, PTAFR, EDN1, DBNL, SPHK2, KLF2, FOS
